Source: Rummagene, which extracts columns of genes from supplementary tables. Genes are given as human symbols even where the study used another organism, and not in the table's order.

Genes (12): ATP9A DRAXIN FZD2 FXYD6 KISS1R MAPK14 VSIG4 MID1 WNT5B USP47 TEP1 PLG
Column: diagnostics-15-00211.nxml-Table_4-Gene

Paper: PMC11765009
